Paper: PMC9772497 (part 2 of 2)
Gene lists read by software from the paper's tables and supplementary files (Rummagene). Names were converted to human gene symbols, whatever the organism studied; row order is not kept.

Column: JEV2-11-12295-s002.xlsx-Supplementary_Table_5-Unnamed_3
Caption: overnight at 4°C with gentle agitation (for primary and secondary antibody list see Table **S1**)  Supporting Information  Click here for additional data file
Genes (292): ACAN, ACAP2, ACTN1, ACTN4, ACTR3, AEBP1, AGRN, AHCY, AHCYL2, AHNAK, AKAP6, ALDH1A1, ALDH3B1, ALDOA, ANO6, ANPEP, ANXA1, ANXA11, ANXA4, ANXA5, ANXA6, AOC2, APOA1, APOC3, APOE, AQP1, ARHGAP1, ATP1A1, ATP1B3, AZGP1, BASP1, BLTP2, BPIFB1, BSG, C1S, C3, CACNA2D1, CALD1, CALML5, CAMK2A, CANX, CAPZA1, CAV1, CCDC18, CCDC9B, CD151, CD44, CD59, CD81, CD82, CD9, CD99, CHMP2A, CLIC4, CLU, CNDP2, CNP, COL11A1, COL18A1, COL1A1, COL1A2, COL3A1, COL4A2, COL5A1, COL6A2, COL6A3, COLEC12, CP, CPAMD8, CPNE8, CRYAB, DCD, DDAH1, DMBT1, DNAJA1, DNAJA2, DPYSL2, DSG1, DSP, DYNC1H1, DYNC2H1, EDIL3, EEF2, EFEMP1, EHD1, EMILIN1, ENO1, ENPP6, ERICH5, EXOC3L2, EZR, FAM50A, FBLN1, FGG, FLG, FLG2, FLNA, FLOT2, FN1, FSCN1, FTH1, FTL, GAPDH, GAS1, GFAP, GGT5, GIPC1, GJA1, GNA13, GNAS, GNG12, GPC1, GPM6A, GPR142, GSN, H4C1, HAPLN1, HAPLN3, HBA1, HBA2, HBB, HGS, HLA-A, HLA-B, HLA-C, HP, HPX, HRNR, HSP90AA1, HSP90AB1, HSP90B1, HSPA5, HSPA6, HSPA8, HSPB1, HSPD1, HSPG2, HTRA1, IDH1, IFT172, IFT57, IFT81, IFT88, INA, ITGA1, ITGA3, ITGA7, ITGAV, ITGB1, ITGB4, ITGB5, ITIH3, ITIH4, JUP, KEAP1, KIFAP3, KIFC3, KTN1, LAMA2, LAMA4, LAMA5, LAMB2, LAMC1, LCN1, LCN2, LDHA, LDHB, LGALS1, LGALS3BP, LSR, LTF, LYZ, MARCKS, MATN2, MCAM, MFGE8, MPDZ, MPO, MSN, MTPN, MVP, MYADM, MYH9, MYO1C, MYO6, MYO9B, MYOF, NHERF1, NHERF2, NIBAN1, NPFFR1, NT5C1B, NT5E, NUMA1, OLFM4, PACSIN1, PAPPA2, PDCD6, PDCD6IP, PDGFD, PEBP1, PEF1, PFKP, PGK1, PI4KA, PIK3C2A, PIP, PKM, PLCD3, PLPP3, PLXNB2, PODXL, PPA1, PPIA, PRELP, PSAT1, PSMC5, PTGFRN, PTMA, PTN, PTX3, R3HDM1, RAB10, RAB14, RACGAP1, RDX, RELN, RETREG2, RFTN1, RHOA, RPAP3, RPS14, RRAS, RTN4, RUSC2, S100A10, S100A11, S100A12, S100A6, S100A8, S100A9, SDCBP, SERPINA1, SERPINB1, SFN, SFRP1, SH3BGRL3, SKA2, SLC15A2, SLC16A1, SLC1A5, SLC20A2, SLC25A2, SLC29A1, SLC2A1, SLC39A10, SLC3A2, SLC44A2, SLC7A5, SLC7A8, SMPDL3B, SOD1, SOD2, SPOCK1, SPTAN1, SPTBN1, SQSTM1, SSC5D, STOM, SULT1C3, TF, TFG, TGM2, TGM3, THBS1, THY1, TKT, TLE3, TPI1, TSPAN4, TTR, TUBB4A, TXN, VCAN, VIM, VPS35, WDR1, YWHAB, YWHAE, YWHAG, YWHAZ, ZFX

Column: JEV2-11-12295-s002.xlsx-Supplementary_Table_7-Unnamed_2
Caption: overnight at 4°C with gentle agitation (for primary and secondary antibody list see Table **S1**)  Supporting Information  Click here for additional data file
Genes (102): ACTR3, AKAP6, ALDOA, ANPEP, ANXA1, ANXA6, APOA1, AQP1, ATP1A1, BASP1, BPIFB1, BSG, C1S, CD82, CD9, CLU, COL18A1, COL1A1, COL1A2, COL3A1, COL6A3, CP, CRYAB, DCD, DNAJA1, DNAJA2, DSG1, DSP, DYNC1H1, EDIL3, EEF2, EHD1, ENO1, FLG2, FN1, FTH1, FTL, GAPDH, GIPC1, GJA1, GNG12, GPM6A, H4C1, HBA1, HBB, HLA-A, HLA-B, HPX, HRNR, HSP90AA1, HSP90AB1, HSPA8, HSPG2, HTRA1, IFT172, IFT57, IFT81, ITGA3, ITGAV, ITGB1, ITGB5, LAMC1, LDHA, LGALS3BP, LTF, LYZ, MARCKS, MFGE8, MSN, MYH9, MYO6, NHERF1, PACSIN1, PDCD6IP, PKM, PODXL, PPIA, PTGFRN, PTN, PTX3, RAB14, RELN, S100A8, S100A9, SDCBP, SERPINA1, SFRP1, SLC15A2, SLC2A1, SLC7A8, SMPDL3B, SPTAN1, SQSTM1, SSC5D, TF, THY1, TKT, TPI1, VCAN, VIM, WDR1, YWHAZ

Column: JEV2-11-12295-s002.xlsx-Supplementary_Table_8-Unnamed_2
Caption: overnight at 4°C with gentle agitation (for primary and secondary antibody list see Table **S1**)  Supporting Information  Click here for additional data file
Genes (39): ANXA6, AQP1, BASP1, CALM1, CALM2, CLU, COL1A1, COL1A2, COL3A1, DYNC1H1, EDIL3, EEF1A1, EEF1A2, EEF2, FN1, GJA1, GNB1, GNB2, HPX, HSPA1A, HSPA1B, HTRA1, LGALS3BP, MYH9, PACSIN1, PDCD6IP, PPIA, PTGFRN, RELN, S100A8, SDCBP, SLC2A1, SLC7A8, SQSTM1, THY1, TPI1, VIM, WDR1, YWHAZ

Column: JEV2-11-12295-s002.xlsx-Supplementary_Table_9-Supplementary_Table_9_Overlap_between_differentially_expressed_high-risk_RPE_proteomics_and_proteins_detected_in_apical_and_basal_RPE_EVs
Caption: overnight at 4°C with gentle agitation (for primary and secondary antibody list see Table **S1**)  Supporting Information  Click here for additional data file
Genes (1168): AADAC, AARS1, AASDHPPT, AASS, ABCB4, ABCB6, ABCC10, ABO, ABT1, ABTB2, ACAN, ACAP2, ACIN1, ACO2, ACTA1, ACTA2, ACTB, ACTC1, ACTG1, ACTG2, ACTN1, ACTN2, ACTN3, ACTN4, ACTR2, ACTR3, ACTR3C, ACVR2A, ADAM7, ADGRL2, ADH6, ADSS1, AEBP1, AFG2B, AGRN, AHCY, AHCYL2, AHNAK, AHNAK2, AIF1L, AIFM1, AK1, AK2, AKAP6, AKR1B1, AKR1D1, AKR7A2, AKR7L, AKT1S1, ALB, ALDH1A1, ALDH2, ALDH3B1, ALDH4A1, ALDH9A1, ALDOA, ALG3, ALPG, AMY1B, AMY2A, AMY2B, ANAPC5, ANK3, ANKRD18A, ANKRD34C, ANO6, ANPEP, ANXA1, ANXA11, ANXA2, ANXA3, ANXA4, ANXA5, ANXA6, AOC2, AP2A1, AP2A2, AP2M1, AP3D1, APEX1, APMAP, APOA1, APOC3, APOE, APOH, APOL2, AQP1, ARF4, ARF5, ARHGAP1, ARHGAP20, ARHGDIA, ARHGEF1, ARHGEF4, ARL1, ARL8A, ARPC4, ASAH1, ASCC1, ASPH, ASS1, ASXL2, ASZ1, ATF6B, ATG16L1, ATG7, ATP1A1, ATP1A4, ATP1B1, ATP1B3, ATP2A2, ATP2B1, ATP2B3, ATP2B4, ATP5F1A, ATP5F1B, ATP5F1D, ATP5MF, ATP5MJ, ATP5MK, ATP5PD, ATP5PO, ATP6V0C, ATP6V1E1, ATP6V1G1, ATP8B1, ATXN3, ATXN7L2, AZGP1, BANF1, BASP1, BCAP31, BCAT1, BCL2L13, BCL6B, BDP1, BEND7, BIN2, BKGD, BLOC1S6, BLTP2, BOD1L1, BPIFB1, BRD9, BSG, BYSL, C1QTNF2, C1S, C2CD5, C3, C4A, C4B, C7orf25, C8orf82, CABP2, CACNA1S, CACNA2D1, CALB1, CALD1, CALM1, CALM2, CALML5, CALR, CAMK2A, CANX, CAP1, CAPNS1, CAPZA1, CARMIL3, CARS2, CAV1, CCAR2, CCDC150, CCDC170, CCDC18, CCDC57, CCDC7, CCDC82, CCDC88C, CCDC9B, CCS, CCT2, CCT3, CCT5, CD151, CD44, CD59, CD81, CD82, CD9, CD99, CDC14B, CDC37L1, CDC42, CDC50A, CDPF1, CEACAM4, CFL1, CHD8, CHMP2A, CHST10, CHSY1, CHTF8, CIRBP, CISD1, CKB, CKMT2, CLASP1, CLASRP, CLEC7A, CLIC4, CLIC6, CLN5, CLSTN3, CLU, CNDP2, CNN3, CNP, CNTRL, COL11A1, COL18A1, COL1A1, COL1A2, COL3A1, COL4A2, COL4A3, COL5A1, COL6A2, COL6A3, COLEC12, COMMD2, COMP, COPB2, COPZ1, COQ8A, COX7A2, COX7C, CP, CPAMD8, CPNE6, CPNE8, CPSF6, CRBN, CREB3L1, CREB5, CRMP1, CROCC, CRYAB, CRYL1, CSAD, CSKMT, CSNK1G2, CSRP1, CSTB, CTNNA1, CTNNA2, CTNNB1, CTSB, CTSD, CUL3, CUL5, CUX1, CYFIP2, CYP27A1, DAG1, DCD, DCTN1, DCXR, DDAH1, DDOST, DDT, DDX1, DDX19A, DDX39A, DDX3X, DDX53, DECR1, DENND1C, DEPDC5, DHCR7, DHX9, DLG5, DLST, DMBT1, DNA2, DNAH10, DNAH12, DNAH5, DNAJA1, DNAJA2, DNAJC3, DNMBP, DPP7, DPYSL2, DSG1, DSP, DSTN, DYNC1H1, DYNC2H1, DYNLL1, DYNLL2, ECHDC2, ECHS1, ECPAS, EDIL3, EEF1A1, EEF1A2, EEF2, EFEMP1, EGF, EHBP1, EHD1, EIF2S1, EIF2S3, EIF2S3B, EIF3E, EIF3F, EIF3H, EIF4A1, EIF4A2, EIF5A, EIF5A2, EIF5AL1, ELOVL7, EMILIN1, ENO1, ENO2, ENO3, ENPP6, EPPK1, ERC1, ERC2, ERICH5, ERP44, ESR2, ETFA, ETFRF1, EVI5, EXOC1, EXOC3L2, EXOC3L4, EZR, FAM131A, FAM162A, FAM50A, FAM81B, FBLN1, FBN1, FBXO2, FER1L5, FERMT2, FEZF1, FGFR3, FGG, FHDC1, FILIP1, FIS1, FLG, FLG2, FLNA, FLNB, FLNC, FLOT2, FLYWCH1, FMR1, FN1, FOLR2, FOXE1, FSCN1, FTH1, FTL, GAA, GANAB, GAPDH, GAS1, GATA4, GCC2, GDI2, GET3, GFAP, GGT5, GIPC1, GJA1, GLUD1, GLUD2, GLUL, GNA12, GNA13, GNAI1, GNAI2, GNAI3, GNAL, GNAO1, GNAS, GNAT2, GNB1, GNB2, GNG12, GNG5, GNL3, GOLGA3, GOLGA6L2, GOT2, GPC1, GPI, GPM6A, GPR142, GPR68, GPR75-ASB3, GPS1, GPT, GPX1, GRIK2, GRK6, GRN, GSN, GSTM1, GSTM2, GSTM3, GSTM4, GSTM5, GSTP1, GSTZ1, GUSB, H1-4, H1-5, H2AC11, H2AC12, H2AC14, H2AC18, H2AC21, H2AC25, H2AC4, H2AC6, H2AC7, H2AJ, H2AX, H2BC1, H2BC11, H2BC12, H2BC12L, H2BC13, H2BC14, H2BC15, H2BC17, H2BC18, H2BC21, H2BC26, H2BC3, H2BC5, H2BC9, H3-3A, H3-3B, H3-4, H3-5, H3-7, H3C1, H3C15, H4C1, H4C8, HADHA, HAPLN1, HAPLN3, HBA1, HBA2, HBB, HBD, HBE1, HBG1, HBG2, HDAC5, HDHD2, HDLBP, HEATR5B, HEXB, HFE, HGS, HID1, HIGD1B, HINT1, HIP1R, HIVEP1, HIVEP3, HK1, HK3, HLA-A, HLA-B, HLA-C, HLA-DQA1, HLA-DQB1, HMGN2, HNRNPA1, HNRNPA1L2, HNRNPA2B1, HNRNPD, HNRNPH1, HNRNPK, HNRNPL, HNRNPM, HNRNPU, HP, HP1BP3, HPX, HRNR, HSD17B14, HSP90AA1, HSP90AB1, HSP90B1, HSPA1A, HSPA1B, HSPA1L, HSPA5, HSPA6, HSPA8, HSPA9, HSPB1, HSPD1, HSPE1, HSPE1-MOB4, HSPG2, HTRA1, HUWE1, IDH1, IFITM1, IFITM3, IFT172, IFT57, IFT81, IFT88, IL17RB, IL6ST, ILF2, ILF3, IMMT, IMPA1, INA, IPO11, IQCE, IQGAP1, IQGAP2, IRF2, IRF2BP2, ITGA1, ITGA3, ITGA6, ITGA7, ITGAV, ITGB1, ITGB4, ITGB5, ITIH3, ITIH4, JCHAIN, JPH3, JUP, KCNJ5, KCTD3, KDELR1, KDELR2, KDM6A, KEAP1, KIF15, KIF19, KIF3A, KIF3B, KIFAP3, KIFC3, KIZ, KLHDC7B, KLHDC8A, KLHL17, KMT2C, KNTC1, KPNA4, KTN1, KXD1, LAMA2, LAMA4, LAMA5, LAMB2, LAMC1, LAMTOR1, LAP3, LATS1, LCA5L, LCN1, LCN2, LCP1, LDHA, LDHAL6A, LDHB, LDHC, LGALS1, LGALS3BP, LIPT1, LMNA, LMNB1, LMNB2, LONP1, LRPPRC, LRRC47, LSR, LTBP2, LTF, LXN, LYN, LYSMD4, LYZ, LZTS3, MACF1, MACROH2A1, MACROH2A2, MAP1B, MAP4, MAP4K4, MAPK10, MAPK13, MAPK14, MAPKBP1, MARCKS, MARF1, MATN2, MATR3, MCAM, MCF2L2, MDH2, MED1, MEF2C, MEGF8, MEIKIN, MEPCE, MET, MFGE8, MOGS, MORF4L2, MPDU1, MPDZ, MPHOSPH8, MPO, MRE11, MRPL2, MRPL4, MRPS23, MSN, MT-ATP8, MT-CO2, MT-CYB, MT-ND1, MT-ND4, MTMR4, MTPN, MUC16, MUC5AC, MVP, MYADM, MYH11, MYH14, MYH9, MYL12A, MYL12B, MYL3, MYLK3, MYO18B, MYO1C, MYO6, MYO7A, MYO9B, MYOF, MYRFL, NCALD, NDUFA13, NDUFA5, NDUFA6, NDUFA9, NDUFB1, NDUFB7, NDUFS1, NDUFS3, NDUFS5, NEB, NEDD8-MDP1, NEFH, NEFM, NHERF1, NHERF2, NIBAN1, NNT, NOP2, NPEPPS, NPFFR1, NPHP3, NPTN, NQO1, NRXN1, NRXN2, NT5C1B, NT5E, NTPCR, NUMA1, NUP214, NUTM2A, NUTM2B, NUTM2D, NUTM2E, NWD2, NXPE2, OBSCN, OLFM4, OMA1, OR5W2, OSBP2, OTOP3, OXER1, P2RX6, P3H1, P4HB, PACSIN1, PAPPA2, PARD3B, PAX1, PC, PCBP1, PCBP2, PCNA, PCNX2, PCNX3, PDCD6, PDCD6IP, PDGFD, PDHB, PDIA3, PDXK, PEBP1, PEDS1-UBE2V1, PEF1, PEX1, PFDN5, PFKP, PFN1, PFN2, PGAM1, PGAM2, PGAM4, PGD, PGK1, PGLS, PGM2, PGM5, PGRMC2, PHB2, PHGDH, PI4KA, PIK3C2A, PIP, PIP5KL1, PIR, PKD1, PKM, PKMYT1, PKP2, PLCD3, PLCH1, PLEC, PLIN3, PLIN4, PLPP3, PLXNB2, PMEL, PMFBP1, PMVK, PNLDC1, PODXL, POLE, POLQ, POLR2J, POTEJ, PPA1, PPA2, PPFIBP1, PPIA, PPIAL4A, PPIAL4C, PPIAL4E, PPIB, PPIC, PPIH, PPM1N, PPP1CA, PPP1CB, PPP1R21, PPP2R1B, PPRC1, PRCP, PRDX1, PRDX2, PRDX3, PRDX4, PRDX5, PRDX6, PRELP, PREX1, PRKAG1, PRKDC, PRODH, PRPF6, PRPH, PRPSAP2, PRR14, PRR18, PRRC2A, PRSS1, PSAP, PSAT1, PSMA1, PSMB6, PSMC3, PSMC5, PSMC6, PSMD1, PSMD11, PSMD3, PTCHD3, PTGFRN, PTMA, PTN, PTPN11, PTX3, PVRIG, PYGB, PYGL, PYGM, R3HDM1, RAB10, RAB12, RAB13, RAB14, RAB15, RAB1A, RAB1B, RAB3C, RAB8A, RAB8B, RACGAP1, RAD50, RAD54L2, RAN, RANBP2, RAP1A, RAP1B, RAPGEF2, RAPGEF4, RB1CC1, RBM3, RBM47, RBM7, RBMX, RBMXL3, RBP1, RDX, REEP5, RELN, RER1, REST, RETREG2, RFTN1, RGPD1, RGPD2, RGPD3, RGPD4, RGPD5, RGPD8, RGS14, RHCE, RHOA, RHOQ, RLBP1, RNF149, RNF2, RNF212B, RNF43, RNH1, RNPEP, RO60, RORA, RPAP3, RPGRIP1, RPL10, RPL10A, RPL10L, RPL13, RPL14, RPL15, RPL19, RPL21, RPL22, RPL23, RPL23A, RPL26, RPL26L1, RPL27, RPL27A, RPL28, RPL3, RPL35, RPL35A, RPL7, RPLP0, RPLP1, RPN2, RPS10, RPS11, RPS14, RPS15, RPS15A, RPS17, RPS19, RPS2, RPS26, RPS27A, RPS3, RPS4X, RPS5, RPS6, RPS6KA1, RPS6KA2, RPS8, RPSA, RPUSD3, RRAS, RSU1, RTN4, RUNX2, RUSC2, S100A1, S100A10, S100A11, S100A12, S100A6, S100A8, S100A9, SAFB, SAMD12, SAMD4A, SCARB2, SCPEP1, SDCBP, SDHA, SEC22B, SEL1L, SELENBP1, SELENOO, SEMA4C, SENP1, SENP3, SEPTIN2, SEPTIN4, SEPTIN5, SEPTIN8, SERBP1, SERPINA1, SERPINB1, SERPINC1, SERPINH1, SF1, SFN, SFRP1, SFSWAP, SFTPA1, SFTPA2, SH2B2, SH3BGRL3, SH3YL1, SHC1, SIAE, SIK3, SIX5, SKA2, SKP1, SLC15A2, SLC16A1, SLC16A3, SLC1A5, SLC20A2, SLC25A11, SLC25A18, SLC25A2, SLC25A3, SLC25A5, SLC25A6, SLC27A3, SLC29A1, SLC2A1, SLC2A3, SLC35F6, SLC36A3, SLC39A10, SLC3A2, SLC44A2, SLC5A1, SLC7A5, SLC7A8, SLK, SLX4IP, SMG8, SMPDL3B, SNAP25, SNAPC4, SNRNP200, SNRNP25, SNRPE, SNRPF, SNU13, SOD1, SOD2, SOSTDC1, SOX30, SPATA20, SPCS3, SPOCK1, SPTAN1, SPTBN1, SQSTM1, SRM, SRP14, SRP68, SRPRA, SRSF3, SSBP1, SSC5D, STK38L, STOM, STOML2, SUCO, SUGCT, SULT1A3, SULT1A4, SULT1C3, SURF4, SYNPO, SYT2, TACC2, TAGLN, TAGLN3, TALDO1, TBCD, TEX14, TEX15, TF, TFG, TGFBI, TGM2, TGM3, TGOLN2, THBS1, THOC2, THY1, TJP1, TKT, TLE3, TLN1, TLNRD1, TM2D1, TMCC1, TMED10, TMED7, TMEM164, TMEM237, TMEM245, TMEM253, TMEM38A, TMEM67, TMPRSS13, TNRC6A, TOM1, TOMM70, TOP6BL, TP53, TP53I11, TPI1, TPM1, TPM2, TPM3, TPM4, TPP1, TPRN, TRAF2, TRAK2, TRIM39-RPP21, TRIP6, TRIR, TRMT9B, TSPAN10, TSPAN4, TSPAN7, TSPOAP1, TTC28, TTC36, TTI2, TTR, TUBA1A, TUBA1B, TUBA1C, TUBA3E, TUBA4A, TUBA8, TUBAL3, TUBB, TUBB2A, TUBB2B, TUBB3, TUBB4A, TUBB4B, TUBB6, TUBB8, TUFM, TXLNA, TXN, TXNDC17, TXNDC5, TYR, UACA, UBA1, UBA52, UBB, UBC, UBE2O, UBE2V1, UBE2V2, UBE4A, UBXN4, UCHL1, UCP2, UNC80, USH2A, USP36, UTRN, UTY, VAMP1, VAMP2, VAMP3, VAPA, VAT1, VCAN, VDAC1, VDAC2, VIM, VPS13B, VPS16, VPS35, VPS35L, WASF1, WDR1, WDR83OS, WNK3, WRN, XPNPEP1, XYLB, YWHAB, YWHAE, YWHAG, YWHAQ, YWHAZ, ZC3H4, ZDHHC14, ZFX, ZNF362, ZNF609, ZNF77

Column: JEV2-11-12295-s002.xlsx-Supplementary_Table_9-Unnamed_3
Caption: overnight at 4°C with gentle agitation (for primary and secondary antibody list see Table **S1**)  Supporting Information  Click here for additional data file
Genes (1064): AADAC, AARS1, AASDHPPT, AASS, ABCB4, ABCB6, ABCC10, ABO, ABT1, ABTB2, ACAN, ACAP2, ACIN1, ACO2, ACTB, ACTG1, ACTN1, ACTN2, ACTN3, ACTN4, ACTR2, ACTR3, ACTR3C, ACVR2A, ADAM7, ADGRL2, ADH6, ADSS1, AEBP1, AFG2B, AGRN, AHCY, AHCYL2, AHNAK, AHNAK2, AIF1L, AIFM1, AK1, AK2, AKAP6, AKR1B1, AKR1D1, AKR7A2, AKR7L, AKT1S1, ALB, ALDH1A1, ALDH2, ALDH3B1, ALDH4A1, ALDH9A1, ALDOA, ALG3, ALPG, ANAPC5, ANK3, ANKRD18A, ANKRD34C, ANO6, ANPEP, ANXA1, ANXA11, ANXA3, ANXA4, ANXA5, ANXA6, AOC2, AP2M1, AP3D1, APEX1, APMAP, APOA1, APOC3, APOE, APOH, APOL2, AQP1, ARF4, ARF5, ARHGAP1, ARHGAP20, ARHGDIA, ARHGEF1, ARHGEF4, ARL1, ARL8A, ARPC4, ASAH1, ASCC1, ASPH, ASS1, ASXL2, ASZ1, ATF6B, ATG16L1, ATG7, ATP1A1, ATP1A4, ATP1B1, ATP1B3, ATP2A2, ATP2B3, ATP5F1A, ATP5F1B, ATP5F1D, ATP5MF, ATP5MJ, ATP5MK, ATP5PD, ATP5PO, ATP6V0C, ATP6V1E1, ATP6V1G1, ATP8B1, ATXN3, ATXN7L2, AZGP1, BANF1, BASP1, BCAP31, BCAT1, BCL2L13, BCL6B, BDP1, BEND7, BIN2, BKGD, BLOC1S6, BLTP2, BOD1L1, BPIFB1, BRD9, BSG, BYSL, C1QTNF2, C1S, C2CD5, C3, C7orf25, C8orf82, CABP2, CACNA1S, CACNA2D1, CALB1, CALD1, CALML5, CALR, CAMK2A, CANX, CAP1, CAPNS1, CAPZA1, CARMIL3, CARS2, CAV1, CCAR2, CCDC150, CCDC170, CCDC18, CCDC57, CCDC7, CCDC82, CCDC88C, CCDC9B, CCS, CCT2, CCT3, CCT5, CD151, CD44, CD59, CD81, CD82, CD9, CD99, CDC14B, CDC37L1, CDC42, CDC50A, CDPF1, CEACAM4, CFL1, CHD8, CHMP2A, CHST10, CHSY1, CHTF8, CIRBP, CISD1, CKB, CKMT2, CLASP1, CLASRP, CLEC7A, CLIC4, CLIC6, CLN5, CLSTN3, CLU, CNDP2, CNN3, CNP, CNTRL, COL11A1, COL18A1, COL1A1, COL1A2, COL3A1, COL4A2, COL4A3, COL5A1, COL6A2, COL6A3, COLEC12, COMMD2, COMP, COPB2, COPZ1, COQ8A, COX7A2, COX7C, CP, CPAMD8, CPNE6, CPNE8, CPSF6, CRBN, CREB3L1, CREB5, CRMP1, CROCC, CRYAB, CRYL1, CSAD, CSKMT, CSNK1G2, CSRP1, CSTB, CTNNA1, CTNNA2, CTNNB1, CTSB, CTSD, CUL3, CUL5, CUX1, CYFIP2, CYP27A1, DAG1, DCD, DCTN1, DCXR, DDAH1, DDOST, DDT, DDX1, DDX19A, DDX39A, DDX3X, DDX53, DECR1, DENND1C, DEPDC5, DHCR7, DHX9, DLG5, DLST, DMBT1, DNA2, DNAH10, DNAH12, DNAH5, DNAJA1, DNAJA2, DNAJC3, DNMBP, DPP7, DPYSL2, DSG1, DSP, DSTN, DYNC1H1, DYNC2H1, DYNLL1, DYNLL2, ECHDC2, ECHS1, EDIL3, EEF2, EFEMP1, EGF, EHBP1, EHD1, EIF2S1, EIF2S3, EIF2S3B, EIF3E, EIF3F, EIF3H, ELOVL7, EMILIN1, ENO1, ENO2, ENO3, ENPP6, EPPK1, ERICH5, ERP44, ESR2, ETFA, ETFRF1, EVI5, EXOC1, EXOC3L2, EXOC3L4, EZR, FAM131A, FAM162A, FAM50A, FAM81B, FBLN1, FBN1, FBXO2, FER1L5, FERMT2, FEZF1, FGFR3, FGG, FHDC1, FILIP1, FIS1, FLG, FLG2, FLNA, FLNB, FLNC, FLOT2, FLYWCH1, FMR1, FN1, FOLR2, FOXE1, FSCN1, FTH1, FTL, GAA, GANAB, GAPDH, GAS1, GATA4, GCC2, GDI2, GET3, GFAP, GGT5, GIPC1, GJA1, GLUL, GNA12, GNA13, GNAI3, GNAL, GNAO1, GNAS, GNAT2, GNG12, GNG5, GNL3, GOLGA3, GOLGA6L2, GOT2, GPC1, GPI, GPM6A, GPR142, GPR68, GPR75-ASB3, GPS1, GPT, GPX1, GRIK2, GRK6, GRN, GSN, GSTM1, GSTM2, GSTM3, GSTM4, GSTM5, GSTP1, GSTZ1, GUSB, H1-4, H1-5, H2AC18, H4C1, H4C8, HADHA, HAPLN1, HAPLN3, HBA1, HBA2, HBB, HBD, HBE1, HDAC5, HDHD2, HDLBP, HEATR5B, HEXB, HFE, HGS, HID1, HIGD1B, HINT1, HIP1R, HIVEP1, HIVEP3, HK1, HK3, HLA-A, HLA-B, HLA-C, HLA-DQA1, HLA-DQB1, HMGN2, HNRNPA1, HNRNPD, HNRNPH1, HNRNPK, HNRNPL, HNRNPM, HNRNPU, HP, HP1BP3, HPX, HRNR, HSD17B14, HSP90AA1, HSP90AB1, HSP90B1, HSPA1L, HSPA5, HSPA6, HSPA8, HSPA9, HSPB1, HSPD1, HSPE1, HSPE1-MOB4, HSPG2, HTRA1, HUWE1, IDH1, IFITM1, IFITM3, IFT172, IFT57, IFT81, IFT88, IL17RB, IL6ST, ILF2, ILF3, IMMT, IMPA1, INA, IPO11, IQCE, IQGAP1, IQGAP2, IRF2, IRF2BP2, ITGA1, ITGA3, ITGA6, ITGA7, ITGAV, ITGB1, ITGB4, ITGB5, ITIH3, ITIH4, JPH3, JUP, KCNJ5, KCTD3, KDELR1, KDELR2, KDM6A, KEAP1, KIF15, KIF19, KIFAP3, KIFC3, KIZ, KLHDC7B, KLHDC8A, KLHL17, KMT2C, KNTC1, KPNA4, KTN1, KXD1, LAMA2, LAMA4, LAMA5, LAMB2, LAMC1, LAMTOR1, LAP3, LATS1, LCA5L, LCN1, LCN2, LCP1, LDHA, LDHAL6A, LDHB, LDHC, LGALS1, LGALS3BP, LIPT1, LMNA, LMNB1, LMNB2, LONP1, LRPPRC, LRRC47, LSR, LTBP2, LTF, LXN, LYN, LYSMD4, LYZ, LZTS3, MACF1, MACROH2A1, MACROH2A2, MAP1B, MAP4, MAP4K4, MAPK10, MAPK13, MAPK14, MAPKBP1, MARCKS, MARF1, MATN2, MATR3, MCAM, MCF2L2, MDH2, MED1, MEF2C, MEGF8, MEIKIN, MEPCE, MET, MFGE8, MOGS, MORF4L2, MPDU1, MPDZ, MPHOSPH8, MPO, MRE11, MRPL2, MRPL4, MRPS23, MSN, MT-ATP8, MT-CO2, MT-CYB, MT-ND1, MT-ND4, MTMR4, MTPN, MUC16, MUC5AC, MVP, MYADM, MYH11, MYH14, MYH9, MYL3, MYLK3, MYO18B, MYO1C, MYO6, MYO7A, MYO9B, MYOF, MYRFL, NCALD, NDUFA13, NDUFA5, NDUFA6, NDUFA9, NDUFB1, NDUFB7, NDUFS1, NDUFS3, NDUFS5, NEB, NEDD8-MDP1, NEFH, NEFM, NHERF1, NHERF2, NIBAN1, NNT, NOP2, NPEPPS, NPFFR1, NPHP3, NQO1, NRXN1, NRXN2, NT5C1B, NT5E, NTPCR, NUMA1, NUP214, NWD2, NXPE2, OBSCN, OLFM4, OMA1, OR5W2, OSBP2, OTOP3, OXER1, P2RX6, P3H1, P4HB, PACSIN1, PAPPA2, PARD3B, PAX1, PC, PCBP1, PCBP2, PCNA, PCNX2, PCNX3, PDCD6, PDCD6IP, PDGFD, PDHB, PDIA3, PDXK, PEBP1, PEDS1-UBE2V1, PEF1, PEX1, PFDN5, PFKP, PFN1, PFN2, PGAM4, PGD, PGK1, PGLS, PGM2, PGM5, PGRMC2, PHB2, PHGDH, PI4KA, PIK3C2A, PIP, PIP5KL1, PIR, PKD1, PKM, PKMYT1, PKP2, PLCD3, PLCH1, PLEC, PLIN3, PLIN4, PLPP3, PLXNB2, PMEL, PMFBP1, PMVK, PNLDC1, PODXL, POLE, POLQ, POLR2J, POTEJ, PPA1, PPA2, PPFIBP1, PPIA, PPIAL4A, PPIAL4C, PPIAL4E, PPIB, PPIC, PPIH, PPM1N, PPP1CA, PPP1CB, PPP1R21, PPP2R1B, PPRC1, PRCP, PRDX2, PRDX3, PRDX4, PRDX5, PRDX6, PRELP, PREX1, PRKAG1, PRKDC, PRODH, PRPF6, PRPH, PRPSAP2, PRR14, PRR18, PRRC2A, PSAP, PSAT1, PSMA1, PSMB6, PSMC3, PSMC5, PSMC6, PSMD1, PSMD11, PSMD3, PTCHD3, PTGFRN, PTMA, PTN, PTPN11, PTX3, PVRIG, R3HDM1, RAB10, RAB12, RAB13, RAB14, RAB15, RAB3C, RAB8A, RAB8B, RACGAP1, RAD50, RAD54L2, RAN, RANBP2, RAP1A, RAP1B, RAPGEF2, RAPGEF4, RB1CC1, RBM3, RBM47, RBM7, RBMX, RBMXL3, RBP1, RDX, REEP5, RELN, RER1, REST, RETREG2, RFTN1, RGPD1, RGPD2, RGPD3, RGPD4, RGPD5, RGPD8, RGS14, RHCE, RHOA, RHOQ, RLBP1, RNF149, RNF2, RNF212B, RNF43, RNH1, RNPEP, RO60, RORA, RPAP3, RPGRIP1, RPL10, RPL10A, RPL10L, RPL13, RPL14, RPL15, RPL19, RPL21, RPL22, RPL23, RPL23A, RPL26, RPL26L1, RPL27, RPL27A, RPL28, RPL3, RPL35, RPL35A, RPL7, RPLP0, RPLP1, RPN2, RPS10, RPS11, RPS14, RPS15, RPS15A, RPS17, RPS19, RPS2, RPS26, RPS3, RPS4X, RPS5, RPS6, RPS6KA1, RPS6KA2, RPS8, RPSA, RPUSD3, RRAS, RSU1, RTN4, RUNX2, RUSC2, S100A1, S100A10, S100A11, S100A12, S100A6, S100A8, S100A9, SAFB, SAMD12, SAMD4A, SCARB2, SCPEP1, SDCBP, SDHA, SEC22B, SEL1L, SELENBP1, SELENOO, SEMA4C, SENP1, SENP3, SEPTIN2, SEPTIN4, SEPTIN5, SEPTIN8, SERBP1, SERPINA1, SERPINB1, SERPINC1, SERPINH1, SF1, SFN, SFRP1, SFSWAP, SH2B2, SH3BGRL3, SH3YL1, SHC1, SIAE, SIK3, SIX5, SKA2, SKP1, SLC15A2, SLC16A1, SLC16A3, SLC1A5, SLC20A2, SLC25A11, SLC25A18, SLC25A2, SLC25A3, SLC25A5, SLC25A6, SLC27A3, SLC29A1, SLC2A1, SLC2A3, SLC35F6, SLC36A3, SLC39A10, SLC3A2, SLC44A2, SLC5A1, SLC7A5, SLC7A8, SLK, SLX4IP, SMG8, SMPDL3B, SNAP25, SNAPC4, SNRNP200, SNRNP25, SNRPE, SNRPF, SNU13, SOD1, SOD2, SOSTDC1, SOX30, SPATA20, SPCS3, SPOCK1, SPTAN1, SPTBN1, SQSTM1, SRM, SRP14, SRP68, SRPRA, SRSF3, SSBP1, SSC5D, STK38L, STOM, STOML2, SUCO, SUGCT, SULT1A3, SULT1A4, SULT1C3, SURF4, SYNPO, SYT2, TACC2, TAGLN, TAGLN3, TALDO1, TBCD, TEX14, TEX15, TF, TFG, TGFBI, TGM2, TGM3, TGOLN2, THBS1, THOC2, THY1, TJP1, TKT, TLE3, TLN1, TLNRD1, TM2D1, TMCC1, TMED10, TMED7, TMEM164, TMEM237, TMEM245, TMEM253, TMEM38A, TMEM67, TNRC6A, TOM1, TOMM70, TOP6BL, TP53, TP53I11, TPI1, TPM1, TPM2, TPM3, TPM4, TPP1, TPRN, TRAF2, TRAK2, TRIM39-RPP21, TRIP6, TRIR, TRMT9B, TSPAN10, TSPAN4, TSPAN7, TSPOAP1, TTC28, TTC36, TTI2, TTR, TUBA3E, TUBA4A, TUBA8, TUBAL3, TUBB3, TUBB4A, TUBB4B, TUBB6, TUBB8, TUFM, TXLNA, TXN, TXNDC17, TXNDC5, TYR, UACA, UBA1, UBE2O, UBE2V1, UBE2V2, UBE4A, UBXN4, UCHL1, UCP2, UNC80, USH2A, USP36, UTRN, UTY, VAPA, VAT1, VCAN, VDAC1, VDAC2, VIM, VPS13B, VPS16, VPS35, VPS35L, WASF1, WDR1, WDR83OS, WNK3, WRN, XPNPEP1, XYLB, YWHAB, YWHAE, YWHAG, YWHAQ, YWHAZ, ZC3H4, ZDHHC14, ZFX, ZNF362, ZNF609, ZNF77
